Source: Rummagene, which extracts columns of genes from supplementary tables. Genes are given as human symbols even where the study used another organism, and not in the table's order.

Genes (12): ADRA1A ADRA1B CACNA1D CALML3 CALML4 FGF1 FGF8 FGFR2 NTRK3 PHKG1 SPHK2 VDAC2
Column: ajpgi.00184.2023.nxml-Table_1-Gene_Name

Genes (9): ADRA1A CAMKK2 CPT1A CPT1C CREB3L4 FBP1 LEP MTOR PPARG
Column: ajpgi.00184.2023.nxml-Table_2-Gene_Name

Genes (8): ADRA1A COX7B COX8A LEP PPARG SDHA SDHB UQCRC1
Column: ajpgi.00184.2023.nxml-Table_3-Gene_Name

Genes (12): CALML3 CALML4 CPT1A CPT1C CREB3L4 FBP1 LDHA LDHAL6A LDHC PDHA2 PDHB PHKG1
Column: ajpgi.00184.2023.nxml-Table_4-Gene_Name

Genes (7): BCL6 CACNA1D CREB3L4 CYP1A1 ESR2 FGF8 MTOR
Column: ajpgi.00184.2023.nxml-Table_5-Gene_Name

Paper: PMC11208024
